Source: Rummagene, which extracts columns of genes from supplementary tables. Genes are given as human symbols even where the study used another organism, and not in the table's order.

Genes (15): AARS1 AKT1 CD59 HMGB1 HYOU1 IFITM1 IGF2R IGFBP3 NPM1 NQO1 PEA15 RPN2 STAT1 TGFB1 TIMP1
Column: 13578_2015_Article_43.nxml--Gene_symbol

Genes (89): AARS1 ABCC4 ABL1 ACY1 AK1 AKT1 ANXA7 ARHGAP5 ATP5F1B ATP5PO BAX BHLHE40 BRAF CAPN1 CCL2 CD59 CDK18 CDKN1A CDKN2B CHAF1A CLK2 CRAT DCN EPHA2 ERBB2 ETV6 FGFR1 FOS HMGB1 HMGN2 HSP90AB1 HYOU1 IFITM1 IGF2R IGFBP3 IGFBP4 JUNB LDHA LEP LONP1 MAP2K2 MAP3K8 MCM4 MDM2 MDM4 MME MYB NFKB1 NOTCH1 NPM1 NQO1 OSM PEA15 PFDN5 PGAM1 PHB1 PIK3CA PIK3CB PIK3CG PKM PRNP PSMA1 PTMA RARB RASGRF1 RBBP4 RHOC RHOD RPN2 SELENBP1 SEMA3C SEPTIN6 SIVA1 SLC16A1 SLC1A4 SLC20A1 SRC STAT1 TGFBI TIMP1 TNK1 TP53I3 TXNRD1 UBE2L6 WEE1 WNT1 XRCC1 XRCC6 YES1
Column: 13578_2015_43_MOESM1_ESM.xlsx-Table_S1-Supplemental_Table_S1_List_of_differentially_expressed_genes_with_transcriptional_regulation

Genes (15): AARS1 AKT1 CD59 HMGB1 HYOU1 IFITM1 IGF2R IGFBP3 NPM1 NQO1 PEA15 RPN2 STAT1 TGFBI TIMP1
Column: 13578_2015_43_MOESM1_ESM.xlsx-Table_S3-Supplemental_Table_3_Comparison_of_differentially_expressed_genes_with_published_CRC_microarray_studies

Paper: PMC4574027
